Paper: PMC10823478
Source: Rummagene, which extracts columns of genes from supplementary tables. Genes are given as human symbols even where the study used another organism, and not in the table's order.

Column: jm3c01714_si_002.pdf-2-Unnamed_1
Genes (45): BRSK1 BRSK2 BTK BUB1 CAMK1 CAMK1D CAMK1G CAMK2A CAMK2B CAMK2D CAMK2G CAMK4 CAMKK1 CAMKK2 CASK CDK11A CDK11B CDK13 CDK2 CDK3 CDK5 CDK7 CDK8 CDK9 CDKL1 CDKL2 CDKL3 CDKL5 CHEK1 CHEK2 CIT CLK1 CLK2 CLK3 CLK4 CSF1R CSK CSNK1A1 CSNK1A1L CSNK1D CSNK1E CSNK1G1 CSNK1G2 CSNK1G3 PTK6

Column: jm3c01714_si_002.pdf-3-Target
Genes (37): CDC42BPG CSNK2A1 CSNK2A2 DAPK1 DAPK2 DAPK3 DCLK1 DCLK2 DCLK3 DDR1 DDR2 DMPK DYRK1A DYRK1B DYRK2 EGFR EIF2AK1 EPHA1 EPHA2 EPHA3 EPHA4 EPHA5 EPHA6 EPHA7 EPHA8 EPHB1 EPHB2 EPHB3 EPHB4 EPHB6 ERBB2 ERBB3 ERBB4 MAPK3 MATK STK17A STK17B

Column: jm3c01714_si_002.pdf-3-Target_1
Genes (38): CHUK CILK1 ERN1 FER FES FGFR1 FGFR2 FGFR3 FGFR4 FGR FLT1 FLT3 FLT4 FRK FYN GAK GRK1 GRK4 GRK7 GSK3A GSK3B HASPIN HCK HIPK1 HIPK2 HIPK3 HIPK4 HUNK IGF1R IKBKB IKBKE INSR INSRR MAP4K1 MAPK1 MAPK15 MAPK7 PTK2

Column: jm3c01714_si_002.pdf-4-Target
Genes (36): IRAK1 IRAK3 IRAK4 ITK KIT LATS1 LATS2 LCK LIMK1 LIMK2 LRRK2 LTK LYN MAK MAP3K1 MAP3K13 MAP3K15 MAP3K2 MAP3K3 MAP3K4 MAP4K2 MAP4K3 MAP4K4 MAP4K5 MAPK10 MAPK8 MAPK9 MAPKAPK2 MAPKAPK5 MARK1 MARK2 MARK3 MARK4 MAST1 STK10 STK11

Column: jm3c01714_si_002.pdf-4-Target_1; jm3c01714_si_002.pdf-23-Target_1
Genes (44): CDC42BPA CDC42BPB MAP2K1 MAP2K2 MAP2K3 MAP2K4 MAP2K5 MAP2K6 MAP2K7 MAP3K10 MAP3K11 MAP3K9 MELK MERTK MET MINK1 MKNK1 MKNK2 MST1 MST1R MTOR MUSK MYLK MYLK2 MYLK4 MYO3A MYO3B NEK1 NEK10 NEK11 NEK2 NEK3 NEK4 NEK5 NEK6 NEK7 NEK9 NIM1K NLK OSR1 STK24 STK26 STK3 STK38L

Column: jm3c01714_si_002.pdf-5-Target; jm3c01714_si_002.pdf-6-Target
Genes (32): CDK14 CDK15 CDK16 CDK17 CDK18 PAK1 PAK2 PAK3 PAK4 PAK5 PAK6 PDGFRA PDGFRB PDPK1 PHKG1 PHKG2 PI4KB PIK3C2B PIK3C2G PIK3CA PIK3CB PIK3CD PIK3CG PIM1 PIM2 PIM3 PIP4K2B PIP4K2C PIP5K1A PIP5K1C PKMYT1 PKN1

Column: jm3c01714_si_002.pdf-5-Target_1
Genes (31): DSTYK EIF2AK2 PKN2 PLK1 PLK2 PLK3 PLK4 PRKCD PRKCE PRKCH PRKCI PRKCQ PRKD1 PRKD2 PRKD3 PRKG1 PRKG2 PRKX PTK2B RAF1 RET RIOK1 RIOK2 RIOK3 RIPK1 RIPK2 RIPK4 ROCK1 ROCK2 ROS1 SIK3

Column: jm3c01714_si_002.pdf-6-Target_1
Genes (32): DSTYK EIF2AK2 PKN2 PLK1 PLK2 PLK3 PLK4 PRKCD PRKCE PRKCH PRKCI PRKCQ PRKD1 PRKD2 PRKD3 PRKG1 PRKG2 PRKX PTK2B RAF1 RET RIOK1 RIOK2 RIOK3 RIPK1 RIPK2 RIPK4 ROCK1 ROCK2 ROS1 RPS6KB1 SIK3

Column: jm3c01714_si_002.pdf-7-Target
Genes (27): NTRK1 NTRK2 NTRK3 NUAK2 SBK1 SGK3 SIK2 SLK SRC SRPK1 SRPK2 SRPK3 STK33 STK36 SYK TAOK1 TAOK3 TEC TGFBR1 TIE1 TLK1 TLK2 TNIK TNK2 TSSK1B TXK ULK1

Column: jm3c01714_si_002.pdf-13-AKT2
Genes (9): ALK AURKB AXL BLK BMPR1A BMPR1B BMX MAP3K6 NUAK1

Column: jm3c01714_si_002.pdf-20-Target
Genes (30): CDC42BPG CSNK2A1 DAPK2 DAPK3 DCLK1 DCLK2 DCLK3 DDR2 DMPK DYRK1A DYRK1B DYRK2 EGFR EIF2AK1 EPHA1 EPHA2 EPHA3 EPHA5 EPHA6 EPHA7 EPHA8 EPHB1 EPHB3 EPHB4 EPHB6 ERBB2 ERBB3 MAPK3 MATK STK17A

Column: jm3c01714_si_002.pdf-24-Target
Genes (25): CDK14 CDK15 CDK16 CDK17 CDK18 PAK1 PAK2 PAK3 PAK4 PAK6 PDGFRA PDGFRB PHKG1 PI4KB PIK3C2B PIK3CA PIK3CB PIK3CG PIM1 PIM2 PIM3 PIP4K2B PIP4K2C PIP5K1C PKN1

Column: jm3c01714_si_002.pdf-27-Target
Genes (44): NTRK1 NTRK2 NTRK3 NUAK2 SBK1 SGK1 SGK2 SGK3 SIK2 SLK SNRK SRC SRMS SRPK1 SRPK2 SRPK3 STK16 STK33 STK35 STK36 STK39 SYK TAOK1 TAOK2 TAOK3 TBK1 TEC TEK TESK1 TGFBR1 TGFBR2 TIE1 TLK1 TLK2 TNIK TNK1 TNK2 TNNI3K TRPM6 TSSK1B TTK TXK TYRO3 ULK1

Column: jm3c01714_si_002.pdf-27-Target_1
Genes (15): KDR MAP3K19 MAP3K20 STK25 STK32A STK32B STK32C ULK2 ULK3 VRK2 WEE1 WEE2 WNK1 WNK3 ZAP70

Column: jm3c01714_si_002.pdf-28-Target
Genes (40): AAK1 ABL2 ACVR1 ACVR1B ACVR2A ACVR2B ACVRL1 AKT1 AKT2 AKT3 ALK ANKK1 AURKA AURKB AURKC AXL BLK BMP2K BMPR1A BMPR1B BMPR2 BMX BRAF BRSK1 BRSK2 BTK BUB1 CAMK1 CAMK1D CAMK1G CAMK2A CAMK2B CAMK2D CAMK2G COQ8A COQ8B MAP3K5 MAP3K6 NUAK1 PTK6

Column: jm3c01714_si_002.pdf-28-Target_1
Genes (52): CAMK4 CAMKK1 CAMKK2 CASK CDC42BPG CDK11A CDK11B CDK13 CDK2 CDK3 CDK5 CDK7 CDK8 CDK9 CDKL1 CDKL2 CDKL3 CDKL5 CHEK1 CHEK2 CIT CLK1 CLK2 CLK3 CLK4 CSF1R CSK CSNK1A1 CSNK1A1L CSNK1D CSNK1E CSNK1G1 CSNK1G2 CSNK1G3 CSNK2A1 CSNK2A2 DAPK1 DAPK2 DAPK3 DCLK1 DCLK2 DCLK3 DDR1 DDR2 DMPK DYRK1A DYRK1B DYRK2 EGFR MATK STK17A STK17B

Column: jm3c01714_si_002.pdf-29-Target
Genes (43): EIF2AK1 EPHA1 EPHA2 EPHA3 EPHA4 EPHA5 EPHA6 EPHA7 EPHA8 EPHB1 EPHB2 EPHB3 EPHB4 EPHB6 ERBB2 ERBB3 ERBB4 ERN1 FER FES FGFR1 FGFR2 FGFR3 FGFR4 FGR FLT1 FLT3 FLT4 FRK FYN GAK GRK1 GRK4 GRK7 GSK3A GSK3B HASPIN HCK MAPK1 MAPK15 MAPK3 MAPK7 PTK2

Column: jm3c01714_si_002.pdf-29-Target_1
Genes (49): CHUK CILK1 HIPK1 HIPK2 HIPK3 HIPK4 HUNK IGF1R IKBKB IKBKE INSR INSRR IRAK1 IRAK3 IRAK4 ITK KIT LATS1 LATS2 LCK LIMK1 LIMK2 LRRK2 LTK LYN MAK MAP3K1 MAP3K13 MAP3K15 MAP3K2 MAP3K3 MAP3K4 MAP4K1 MAP4K2 MAP4K3 MAP4K4 MAP4K5 MAPK10 MAPK8 MAPK9 MAPKAPK2 MAPKAPK5 MARK1 MARK2 MARK3 MARK4 MAST1 STK10 STK11

Column: jm3c01714_si_002.pdf-30-Target
Genes (56): CDC42BPA CDC42BPB CDK16 CDK17 CDK18 MAP2K1 MAP2K2 MAP2K3 MAP2K4 MAP2K5 MAP2K6 MAP2K7 MAP3K10 MAP3K11 MAP3K9 MELK MERTK MET MINK1 MKNK1 MKNK2 MST1 MST1R MTOR MUSK MYLK MYLK2 MYLK4 MYO3A MYO3B NEK1 NEK10 NEK11 NEK2 NEK3 NEK4 NEK5 NEK6 NEK7 NEK9 NIM1K NLK OSR1 PAK1 PAK2 PAK3 PAK4 PAK5 PAK6 PDGFRA PDGFRB PDPK1 STK24 STK26 STK3 STK38L

Column: jm3c01714_si_002.pdf-30-Target_1
Genes (45): CDK14 CDK15 EIF2AK2 PHKG1 PHKG2 PI4KB PIK3C2B PIK3C2G PIK3CA PIK3CB PIK3CD PIK3CG PIM1 PIM2 PIM3 PIP4K2B PIP4K2C PIP5K1A PIP5K1C PKMYT1 PKN1 PKN2 PLK1 PLK2 PLK3 PLK4 PRKCD PRKCE PRKCH PRKCI PRKCQ PRKD1 PRKD2 PRKD3 PRKG1 PRKG2 PRKX PTK2B RAF1 RET RIOK1 RIOK2 RIOK3 RIPK1 SIK3

Column: jm3c01714_si_002.pdf-31-Target
Genes (32): DSTYK NUAK2 RIPK2 RIPK4 ROCK1 ROCK2 ROS1 RPS6KB1 SBK1 SGK1 SGK2 SGK3 SIK2 SLK SNRK SRC SRMS SRPK1 SRPK2 SRPK3 STK16 STK33 STK35 STK36 STK39 SYK TAOK1 TAOK2 TAOK3 TBK1 TEC TESK1

Column: jm3c01714_si_002.pdf-31-Target_1; jm3c01714_si_002.pdf-32-Target_1
Genes (34): KDR MAP3K19 MAP3K20 NTRK1 NTRK2 NTRK3 STK25 STK32A STK32B STK32C TEK TGFBR1 TGFBR2 TIE1 TLK1 TLK2 TNIK TNK1 TNK2 TNNI3K TRPM6 TSSK1B TTK TXK TYRO3 ULK1 ULK2 ULK3 VRK2 WEE1 WEE2 WNK1 WNK3 ZAP70

Column: jm3c01714_si_002.pdf-32-Target
Genes (27): DSTYK NUAK2 RIPK2 RIPK4 ROCK1 ROCK2 ROS1 RPS6KB1 SBK1 SGK1 SGK2 SGK3 SIK2 SLK SNRK SRC SRMS SRPK1 SRPK2 SRPK3 STK16 STK33 STK35 STK36 STK39 SYK TAOK1
